Paper: PMC12548530
Gene lists read by software from the paper's tables and supplementary files (Rummagene). Names were converted to human gene symbols, whatever the organism studied; row order is not kept.

Column: fpsyg-16-1681295.nxml-Table_5-Electrode
Genes (6): C3 C4A F3 F7 F8 SLC10A4
